Paper: PMC8388485
Gene lists read by software from the paper's tables and supplementary files (Rummagene). Names were converted to human gene symbols, whatever the organism studied; row order is not kept.

Column: animals-11-02311.nxml--Network
Caption: network were considered as hub genes. A total of 20 hub genes were identified (**Table 3**)  Hub genes in the four modulesblackTCONS−00004461A306−00014013KIF1CLATS2brownA306−00011627OGDHACO2MYPNcyanDKK3NHSL1MAPRE1SDK2turquoiseRFC5DCBLD2B4GALT6PSPC1
Genes (13): ACO2, B4GALT6, DCBLD2, DKK3, KIF1C, LATS2, MAPRE1, MYPN, NHSL1, OGDH, PSPC1, RFC5, SDK2
